Source: Rummagene, which extracts columns of genes from supplementary tables. Genes are given as human symbols even where the study used another organism, and not in the table's order.

Genes (16): S100A7, SNCG, DUSP22, BATF, ALOX5, FBLN5, BNIPL, PTPN11, PMPCB, STIM2, OPRK1, TFE3, PLSCR3, GPC1, IL5RA, RNF128
Column: biology-10-00107.nxml--Symbol
Caption: All of the 16 candidates were found to be differentially expressed across diverse conditions (**Table 2**)  Differential gene expression analysis; some of the significant genes and their differential expression in different conditions based on Gene Expression Omnibus (GEO) datasets. The complete table is available in supplementary filesALOX5BATFIL5RAPLSCR3S100A7

Genes (5): IL5RA, ALOX5, PLSCR3, S100A7, BATF
Column: biology-10-00107.nxml--Gene

Paper: PMC7913176
